Source: Rummagene, which extracts columns of genes from supplementary tables. Genes are given as human symbols even where the study used another organism, and not in the table's order.

Genes (84): ACTA1, ALB, ANK2, APP, ATCAY, ATP2A2, AUH, BRAF, CACNA1A, CACNA1C, CACNA1S, CAV3, CHMP1A, CHRNB1, COL1A1, CPS1, CRYAB, CSRP3, CST3, CTSD, DES, DMD, DNAJC19, DNAJC5, DOCK6, DYSF, EGR2, ENPP1, FBN1, FGFR2, FLNA, GATA4, GJA1, GNAI2, GPSM2, ITM2B, JAG1, JUP, KCNJ2, KIF21A, KIF7, KRT1, KRT10, KRT14, KRT17, KRT5, LAMA2, LAMA3, LAMC2, LMNA, MITF, MYH3, MYO7A, NAGA, NHLRC2, NOTCH3, NTRK1, OPHN1, PMM2, PRKAG2, PRKAR1A, PTCH1, PTCH2, PTPN11, RPP25L, RYR1, RYR2, SCN8A, SGCD, SLC25A4, SLC6A8, SNAI2, SOX9, TF, TGFBR1, TNNI3, TOR1A, TPM1, TPM2, TYRP1, VLDLR, VRK1, VRK2, ZIC3
Column: 12920_2023_1446_MOESM1_ESM.xlsx-table_5_-_Performance_compariso-Gene_Name
Caption: of cell lines for the test set using sci-kit learn train_test_split method (Additional file **1**)  Additional file 1. Supplemental Data

Paper: PMC9938619
